Paper: PMC11520223
Source: Rummagene, which extracts columns of genes from supplementary tables. Genes are given as human symbols even where the study used another organism, and not in the table's order.

Column: fvets-11-1441074.nxml-Table_1-Gene_name
Genes (6): ALB, COL1A1, ELN, FBN2, FKBP10, GAPDH
